Paper: PMC5343491
Source: Rummagene, which extracts columns of genes from supplementary tables. Genes are given as human symbols even where the study used another organism, and not in the table's order.

Column: ncomms14581-s6.xlsx-Sheet1-Unnamed_1
Caption: Supplementary Data 5BCOR gene expression signature from Eu-Myc lymphomas
Genes (330): ABCB1, ABHD5, ABHD8, ABTB2, ACACB, ACER3, ACVR2B, ADGRL1, AKAP7, ANGPTL4, ANKRD6, APOBEC2, ARHGAP25, ARHGAP42, ARHGEF10, ARHGEF10L, ARL6, ARSB, ARSI, ASS1, ATG9B, ATN1, ATP1B1, ATP6V0A1, AXIN2, B4GALT2, BAG2, BAG3, BAHCC1, BAIAP2, BAMBI, BBS7, BCL6, BHLHA15, BPGM, BTG1, BTNL2, BTRC, C10orf71, C6orf141, C9orf85, CACNA1A, CAMKK1, CASP7, CAVIN1, CBR3, CCDC112, CCDC88B, CCDC9B, CD2, CD244, CD53, CD63, CD74, CD93, CDKN2A, CDKN2B, CELF4, CEMIP2, CENPV, CGAS, CIBAR1, CITED1, CLDN12, CLN6, CLTB, COLQ, CPM, CPN1, CR2, CSGALNACT2, CUEDC1, CYBB, CYP4F2, CYP4V2, CYTH4, DAP, DCAF12, DCBLD2, DCLRE1A, DENND2C, DENND2D, DHX40, DIP2A, DIPK2A, DNAJB5, DNMT3B, DPY19L3, DYRK1B, EBF3, EID1, EIF4E3, ELK3, ENC1, ENDOU, EPHX1, EPN2, EPS8L2, ERBB3, ERF, ESPN, ETS2, EVL, EXT1, FBXL2, FBXL4, FBXO30, FCRL1, FKBP11, FLNB, FMO1, FNDC10, FOXF2, FOXO1, FRAS1, FRAT2, GABARAPL1, GADD45B, GAREM2, GAS2L1, GBP5, GBP6, GCGR, GIMAP1-GIMAP5, GIMAP6, GIMAP8, GKAP1, GLIPR2, GLS2, GNG12, GNG2, GPR174, GPR183, GRAMD2B, GRHL1, GRIA3, GSAP, GSTM4, HDAC9, HIP1, HIVEP3, HLA-DMB, HLA-DOB, HLA-DQB1, HLA-DRB5, HLA-G, HRH2, HSD11B1, IFI16, IKBKE, INPP1, INPP5A, INTU, IPCEF1, ISLR, ISLR2, ITGA9, ITIH5, ITM2A, ITSN1, JUP, KANK3, KBTBD11, KCNB1, KCNK5, KCTD7, KIF3A, KIF7, KLF8, KLHL6, KLRG2, KRT18, LAMB2, LAMB3, LAX1, LEF1, LPP, LRFN1, LRP5, LRRC49, LRRK2, LRRN4, LTBP4, LUZP1, LY75, LZTS2, MAGI3, MAOA, MAP3K19, MAP3K5, MAP3K9, MAP9, MAPK12, MED12L, MEGF9, MFSD6, MIER2, MITF, MRGPRE, MTCL2, MXD4, MXI1, MYLK, MYO10, NAF1, NEFH, NFIX, NID2, NLGN2, NPR3, NT5DC2, PAIP2B, PARD6G, PBXIP1, PCDHGC4, PCGF2, PDE4DIP, PECAM1, PGAM2, PGAP6, PIK3CG, PIK3R3, PIK3R6, PIMREG, PKN3, PKP4, PLA2G4A, PLAC8, PLCXD2, PLEKHA5, PLEKHA7, PLEKHH3, PPFIBP1, PPP1R13L, PPP1R26, PPP2R5B, PRELID2, PRKAG3, PRODH, PROX1, PRXL2A, QRFP, RAB31, RAB37, RASA4, RASAL2, RASSF6, RDH12, RFX2, RGS18, RHOBTB1, ROBO1, RPH3AL, RRAGB, RUNDC3B, RYK, SAMSN1, SCIMP, SCN8A, SELENBP1, SELENON, SELL, SFXN5, SH2B2, SH2D2A, SH3PXD2A, SKIDA1, SLAMF1, SLAMF7, SLC14A1, SLC27A1, SLC2A9, SLC30A4, SLC37A2, SLC6A9, SLCO5A1, SMAD3, SMPDL3A, SNX10, SNX29, SNX33, SOAT1, SOCS2, SPTBN4, SRGAP1, SSX2IP, ST3GAL4, ST3GAL5, ST3GAL6, STAC, STAP1, STK17B, STOM, SYNE1, TANC2, TBC1D30, TBX19, TCTN2, TEC, TGFB2, THBD, TJP2, TLE5, TMCC2, TMEM108, TMEM255A, TMEM38B, TMEM59L, TMTC1, TNFRSF21, TRERF1, TRIM36, TRIM5, TRIO, TSPAN4, TUBB2A, TUBB2B, UBASH3B, UBE2L6, UCHL1, VOPP1, XYLB, ZBTB8A, ZC2HC1A, ZFHX3, ZFP2, ZHX2, ZNF248, ZNF623, ZNF629

Column: ncomms14581-s4.xlsx-Sheet1-Unnamed_2; ncomms14581-s4.xlsx-Sheet1-Unnamed_3
Caption: Supplementary Data 3Cancer genes identified within recurrent CNV regions of Eu-Myc lymphoma
Genes (155): ACKR3, AFDN, AKT1, APC, ARHGAP26, ARID2, ARNT, ATF1, ATP1A1, BCL10, BCL9, CCND2, CD274, CD74, CDK4, CDKN1B, CNBP, COL2A1, COX6C, CYLD, DCTN1, DDIT3, DEK, DICER1, DNMT3A, EIF3E, EP300, ERBB3, ERC1, ERCC3, ETNK1, ETV1, ETV6, EXT1, EZR, FANCC, FANCD2, FAS, FBXW7, FGFR2, FGFR4, FOXA1, FOXO1, FOXP1, FUBP1, GATA2, GMPS, GNAQ, GOLGA5, GPHN, HEY1, HMGA2, HOXC11, HOXC13, HSP90AA1, IKBKB, IL2, IL6ST, IL7R, IRF4, JAK2, KDM5A, KIF5B, KLF6, KLK2, KMT2D, KRAS, LHFPL6, LIFR, LMNA, LRIG3, MALT1, MAP3K1, MAX, MDM2, MECOM, MEN1, MITF, MLF1, MLLT11, MRTFA, MSI2, MUC1, MYB, MYC, MYCN, MYH9, MYOD1, NAB2, NCKIPSD, NCOA1, NCOA4, NDRG1, NFKB2, NIN, NKX2-1, NOTCH2, NRAS, NSD1, NT5C2, NTRK1, OMD, PCM1, PDCD1LG2, PDE4DIP, PDGFB, PDGFRB, PIK3CA, PIK3R1, PPARG, PPFIBP1, PRCC, PSIP1, PTCH1, PTEN, PTPRB, RAD21, RAD51B, RAF1, RAP1GDS1, RBM15, RECQL4, RET, RPN1, RSPO2, SETBP1, SHTN1, SMAD4, SMARCD1, SOX2, SRGAP3, SS18, STAT6, SUFU, SYK, TBL1XR1, TCF7L2, TCL1A, TENT5C, TERT, TET2, TLX1, TPM4, TRIM27, TRIM33, TRIP11, TSHR, UBR5, VTI1A, WDCP, WIF1, WWTR1, XPC, ZNF384, ZNF521

Column: ncomms14581-s3.xlsx-Sheet1-Unnamed_64
Caption: Supplementary Data 2SNVs and InDels identified from whole-exome sequencing of Eu-Myc lymphomas
Genes (193): ABCA13, ABCA7, ABCC5, ADARB2, AFM, ALPI, ALX4, AMPH, ANKRD11, ANKRD34B, ARHGEF16, ARL3, ARRDC5, BCOR, BIRC6, BTBD3, CACNG7, CAMK2G, CCDC146, CCT6A, CDC20, CDH17, CDH20, CGN, CHD4, CLCA4, CNTN5, COL14A1, COL1A2, COL5A2, CRB2, CRISPLD1, CROCC, DHX15, DIDO1, DISP3, DNAH1, DNAH10, DOCK1, DOCK2, DOCK3, DOCK4, DST, EBI3, ERBB4, ETAA1, EXT2, EZH2, FAM170B, FBXO40, FEZF1, FHOD3, FREM2, FSTL4, GABBR1, GALNTL6, GLRB, GPR158, GRAMD1B, GRB7, GRIA2, GRID2, GRM2, HCK, HOOK3, HSF2BP, HSP90AB1, HTR1A, ICE1, IGFBP7, IKBIP, IRAK1, ITPRIP, KALRN, KCNC4, KCNIP1, KCNV2, KHDRBS2, KIF12, KIF1A, KLF2, KRAS, KRT84, LAMA2, LMX1B, LOXL4, LPP, LRP1, LRRC37A3, LRRC63, LRRN1, MANBAL, MAP3K4, MAP9, MBNL1, MC2R, MEMO1, MISP, MSX1, MTOR, MTTP, MYO5B, NAA10, NCEH1, NDUFS6, NEFL, NEURL1, NFE2L3, NRAS, NRXN3, NTRK3, OR11A1, OR11H4, OR52J3, OR52W1, OR5T1, OR9A4, P2RY13, P4HA1, PABPC4L, PC, PCDH18, PCDH7, PCLO, PCSK4, PDIA2, PHEX, PI4KA, PKD1L3, PLA2G4A, PLEC, PLG, PLPP5, PMS1, PNPLA7, POLRMT, POM121, PRAMEF12, PRDM11, PROCR, PROZ, PRRT2, PTK2, PTPN22, PTPRD, PTTG1, QRICH1, RAN, RGSL1, RNF19B, ROS1, RPL10, RPL11, RRAGA, RTTN, SBNO1, SCRT2, SDK2, SEMA4A, SETD3, SLC10A4, SLC13A5, SLC25A23, SLC8A3, SLCO1C1, SLF2, SNF8, SNX30, SOAT2, SP3, TBCB, TCOF1, TDRD6, TEKTL1, TERF2, TFAP4, THNSL1, THRAP3, TIMM17B, TP53, TPR, TRAPPC6A, TRPC4, TTN, UBASH3A, WIPF1, XRRA1, ZBTB45, ZNF451, ZNF575, ZNF777, ZNF804A, ZNF804B

Column: ncomms14581-s3.xlsx-Sheet1-Unnamed_70
Caption: Supplementary Data 2SNVs and InDels identified from whole-exome sequencing of Eu-Myc lymphomas
Genes (15): BCOR, EXT2, EZH2, HOOK3, HSP90AB1, KRAS, LPP, NRAS, NTRK3, PMS1, ROS1, RPL10, THRAP3, TP53, TPR
